Paper: PMC11014929
Gene lists read by software from the paper's tables and supplementary files (Rummagene). Names were converted to human gene symbols, whatever the organism studied; row order is not kept.

Column: 42003_2024_6144_MOESM2_ESM.docx-0-antigen
Genes (7): IL7R, IL17A, CD8A, FOXP3, IL22, IL21, CD4

Column: 42003_2024_6144_MOESM2_ESM.docx-1-antigen
Genes (10): IL7R, KIT, PTPRC, SIGLEC1, CD4, CD8A, IL22, SDC1, IL21, IL17A
